Paper: PMC1779431
Gene lists read by software from the paper's tables and supplementary files (Rummagene). Names were converted to human gene symbols, whatever the organism studied; row order is not kept.

Column: ar2034.nxml--Gene
Caption: cDNA was synthesized from **1**  Bovine metalloproteinase and inhibitor primers for real-time polymerase chain reactionMMP-1MMP-2MMP-3MMP-8MMP-9MMP-12MMP-13MMP-14MMP-16TIMP-1TIMP-2TIMP-3TIMP-4α2MRECKADAMTS-1ADAMTS-4ADAMTS-5ADAMTS-8ADAMTS-9ADAMTS-15
Genes (15): ADAMTS1, ADAMTS5, ADAMTS8, MMP12, MMP13, MMP14, MMP16, MMP2, MMP3, MMP8, MMP9, RECK, TIMP1, TIMP3, TIMP4
